Source: Rummagene, which extracts columns of genes from supplementary tables. Genes are given as human symbols even where the study used another organism, and not in the table's order.

Genes (9): CD68, IL10, IL6, IL6R, MMP9, MT-CO2, TIMP1, TNFRSF1A, TNFRSF1B
Column: 12028_2022_Article_1511.nxml--Gene_name
Caption: of the housekeeping gene, glyceraldehyde-phosphate-dehydrogenase (GAPDH). The relative expression intensity was estimated by calculating **2**  Minocycline regulates the gene expression of various pro-inflammatory and anti-inflammatory cytokines in brain homogenates after SAHmacrosialinIL-1βTNF-αTNFR1TNFR2IL-6gp130IL-6RMMP9TIMP1COX2iNOSIL-10

Paper: PMC9519684
